Source: Rummagene, which extracts columns of genes from supplementary tables. Genes are given as human symbols even where the study used another organism, and not in the table's order.

Genes (9): CXCR2, APC, HAVCR2, AURKA, EGFR, CXCR4, EGFL6, BCL11A, COL7A1
Column: main.nxml--Target_genes

Paper: PMC10711398
